Paper: PMC11136533
Source: Rummagene, which extracts columns of genes from supplementary tables. Genes are given as human symbols even where the study used another organism, and not in the table's order.

Column: v319.xml-Table_2-Risk_locus
Genes (35): SNTB1 KIF17 EMSY SHANK2 MEAK7 CLEC16A RORA ANKRD27 MATN2 ITIH1 BACH2 XKR6 STAT6 SEMA6A RAD50 SHROOM3 GALNT1 ERICH5 CCDC81 SMAD3 HSF2BP NOVA1 ARHGAP23 SOBP ARHGEF39 TMEM182 SOX4 P2RX6 VSIG10 RHOG PRKG1 JAK2 GPR12 CAPN14 PNPLA3
